Paper: PMC7917237
Source: Rummagene, which extracts columns of genes from supplementary tables. Genes are given as human symbols even where the study used another organism, and not in the table's order.

Column: fonc-11-614927.nxml--Gene_name
Caption: p-value <0.05, we identified 19 probes that were significantly correlated with MIBC patient survival (**Table 2**)  The DNA methylation based 19-probe panel that is significantly associated with MIBC patient survival in training set and the coefficients based on LASSO Cox regression analysisP valueMEIS1OTX1GALR1SLAMF7GPC6INTULOC338758
Genes (6): SLAMF7, INTU, OTX1, GALR1, MEIS1, GPC6
